Source: Rummagene, which extracts columns of genes from supplementary tables. Genes are given as human symbols even where the study used another organism, and not in the table's order.

Genes (15): BET1L CANT1 CEBPZ HDLBP HELZ NDN NOC3L PHACTR1 PHOX2B PML PNPLA6 R3HDM2 SHH SIK3 THOC2
Column: mmc3.xlsx-Gene_Overlap_Across_Studies-Unnamed_321

Genes (15): COX6B1 FAM219A FBXL20 FKBP11 HDIP1 HNRNPA2B1 INPP5A LMBRD2 LPIN1 LSM12 MAN2A2 MXRA7 PITPNM1 PRKD3 RAB13
Column: mmc3.xlsx-Gene_Overlap_Across_Studies-Unnamed_322

Genes (14): ATP5PO CENPA CLK3 CLN3 CWC25 DDX23 DUSP11 ERF GPAA1 HRNR MAP7D3 MCRS1 SCARF2 ZNF112
Column: mmc3.xlsx-Gene_Overlap_Across_Studies-Unnamed_323

Genes (15): AKAP8L ARHGAP23 CLPX DHX8 EDC3 GTF2E1 MYLK NAP1L5 NUP50 OSBPL10 PDIA6 SASH1 SLC25A17 STK3 TAF15
Column: mmc3.xlsx-Gene_Overlap_Across_Studies-Unnamed_324

Genes (14): ABHD15 BCL2L13 C6orf132 H3-7 HERC1 IARS1 KYAT1 MAP3K11 MLLT1 MON1A PPFIBP1 PRPF19 PSME3 USF1
Column: mmc3.xlsx-Gene_Overlap_Across_Studies-Unnamed_325

Genes (15): CDC26 FAM117A GKAP1 GRAMD4 NRF1 NUP133 PLEKHF1 PSMA3 RAB8A RETREG3 SDF4 SLC36A1 TAF9 TMEM109 UBR2
Column: mmc3.xlsx-Gene_Overlap_Across_Studies-Unnamed_326

Genes (14): ACOT2 ALG10 CDC73 DNAJC1 ESRRA EXOC6B GTF2E2 KIF13A LMNB1 MSANTD2 NEK1 PARD3B RPL24 YDJC
Column: mmc3.xlsx-Gene_Overlap_Across_Studies-Unnamed_327

Genes (15): ACADS AP2B1 CCDC102A COASY CSNK2A2 DPP9 FGF2 MAOB MSI1 NUP188 PCDH9 PEX1 PIEZO1 TPRKB USP22
Column: mmc3.xlsx-Gene_Overlap_Across_Studies-Unnamed_328

Genes (14): ALCAM ARHGAP32 C6orf132 CCDC120 CKB DCDC2 ETFA PARG PLCB4 RBMX RPL22L1 SCRN2 SH3GL1 SH3KBP1
Column: mmc3.xlsx-Gene_Overlap_Across_Studies-Unnamed_329

Genes (15): ARMCX1 ATP1B1 ETV3 GDPGP1 MYOF NUF2 PNISR PROM1 RASSF8 RER1 RNF34 SIRT1 TPX2 UQCRB ZBTB3
Column: mmc3.xlsx-Gene_Overlap_Across_Studies-Unnamed_330

Genes (15): APBA1 ATXN2L CASK CCT4 DAPK3 KDM2B KIRREL1 KNOP1 PFKFB3 PPP1R9A RNF170 RPL36AL RPL6 SUDS3 ZFP36L2
Column: mmc3.xlsx-Gene_Overlap_Across_Studies-Unnamed_331

Genes (15): ANXA9 INTS4 IVD IVNS1ABP MCRIP1 NLE1 NTMT1 NUCKS1 POLA2 POU2F1 PTPN18 RSBN1 SESN2 TLE4 WDR18
Column: mmc3.xlsx-Gene_Overlap_Across_Studies-Unnamed_332

Genes (15): AK1 AVEN CGREF1 FASN FLYWCH2 HAUS7 KXD1 MAGI3 MPC2 PANK2 PFKM SRP19 TBC1D2 VPS26A WDHD1
Column: mmc3.xlsx-Gene_Overlap_Across_Studies-Unnamed_333

Genes (15): ADISSP AKAP10 CLK4 CNIH4 HIGD1A KRAS LDHD MED13L RB1CC1 TMEM184C TUFM UIMC1 WAC ZCCHC8 ZSCAN18
Column: mmc3.xlsx-Gene_Overlap_Across_Studies-Unnamed_334

Genes (14): ADAMTS6 DBT EPN2 MPP7 MRPL48 NCOR2 NDUFB7 NKAPD1 NOL3 NUP214 SIRT3 SORT1 TLE1 TTN
Column: mmc3.xlsx-Gene_Overlap_Across_Studies-Unnamed_335

Genes (14): ADAR ADGRF5 ASB9 DCP1A GFPT2 MAGI1 MED4 NFX1 PRRC2B RAB25 RRP1 SYNJ1 TECR WDR47
Column: mmc3.xlsx-Gene_Overlap_Across_Studies-Unnamed_336

Genes (14): CLTB DARS1 EFCAB5 GNG5 LIG3 NUDT15 PAFAH1B1 PRPF31 RBMX2 RNPC3 RPL7 RSRC1 SUV39H2 ZMYND8
Column: mmc3.xlsx-Gene_Overlap_Across_Studies-Unnamed_337

Genes (14): ARFGEF2 ARHGAP21 CGAS CUL9 DNAJB1 FRMD4A HACD3 ITM2B NAA10 PGAM5 PSMD13 RARS1 SIPA1 ZNF644
Column: mmc3.xlsx-Gene_Overlap_Across_Studies-Unnamed_338

Genes (14): AKT2 BACC1 GFPT1 GIPC1 KDM3B NR4A1 PLA2G12B PSME4 PTGFRN RBM33 S100A14 SPEG SYDE2 TYRO3
Column: mmc3.xlsx-Gene_Overlap_Across_Studies-Unnamed_339

Genes (14): ANKRD17 ANXA4 ARHGAP29 CCDC97 CDCA8 DDX39A FAM53C GSTP1 HEATR5B KDM5C NT5DC3 RACK1 SULT2A1 ZZZ3
Column: mmc3.xlsx-Gene_Overlap_Across_Studies-Unnamed_340

Genes (14): ACSL5 CD63 FXR1 HS1BP3 LY6K NOP53 PATJ PEX1 PRKAA2 PRKACA PYGL UBAP2 USP3 ZNF462
Column: mmc3.xlsx-Gene_Overlap_Across_Studies-Unnamed_341

Genes (14): ATG16L1 CD74 CLSPN DNAJC19 EEF1E1 MT-ATP8 MTA3 NDUFA13 ORC1 PGM1 PPIG RRN3 SDCCAG8 SELENOW
Column: mmc3.xlsx-Gene_Overlap_Across_Studies-Unnamed_342

Genes (14): CDC23 CDK13 FBH1 FLII GPR180 HIVEP3 KHDRBS1 LSM5 NEK4 PSMD11 RAVER1 SYNJ2 TM4SF4 ZRANB2
Column: mmc3.xlsx-Gene_Overlap_Across_Studies-Unnamed_343

Genes (14): ARID1B ASMTL BID ERO1A HHLA2 OPTN PIGT RIN1 RNF149 SESN3 SURF2 TAF12 ZMYM4 ZNF207
Column: mmc3.xlsx-Gene_Overlap_Across_Studies-Unnamed_344

Genes (13): ANXA5 BRAF CERK DDB1 EFHD1 MOSPD2 MPHOSPH10 RCC1 SLC66A1 SMARCB1 SYNC TUBGCP2 WDR13
Column: mmc3.xlsx-Gene_Overlap_Across_Studies-Unnamed_345

Genes (14): ARHGAP39 BORCS5 ENPEP ESYT2 GTF2I LGALS14 LUZP1 MID1 PDCL PTPRU RPP21 TPRN WNK1 YEATS2
Column: mmc3.xlsx-Gene_Overlap_Across_Studies-Unnamed_346

Genes (14): ARPP19 BECN1 CD46 CPSF7 CROCC DVL3 EPHB2 LRSAM1 NRK PI4KA PNN PPP1R10 STXBP6 TMEM205
Column: mmc3.xlsx-Gene_Overlap_Across_Studies-Unnamed_347

Genes (14): FBXO42 IFT172 LPCAT3 PBRM1 PHAX PRKAB2 PRKAR2A RECQL4 SACK1D SPART TBCD TMEM43 UBE3A UBR4
Column: mmc3.xlsx-Gene_Overlap_Across_Studies-Unnamed_348

Genes (14): AIG1 ATF6 CLDN18 EXD2 FLVCR1 IGBP1 MAPK9 PRDM2 PROSER2 RILP SCYL2 SDHAF2 VPS13D YWHAZ
Column: mmc3.xlsx-Gene_Overlap_Across_Studies-Unnamed_349

Genes (14): C1orf174 DBNL FN3KRP LAD1 LRRC47 MAN1A2 NOP2 PHKG2 PLXNA3 RABGAP1 RBM4B REEP2 RHOT1 SMC6
Column: mmc3.xlsx-Gene_Overlap_Across_Studies-Unnamed_350

Genes (13): ARHGEF28 CAMSAP3 CCNL2 CDC42SE2 CRTC2 FASTKD1 GALNS ISG20 JPH1 MIB2 MRI1 SLC35A4 UBE2V2
Column: mmc3.xlsx-Gene_Overlap_Across_Studies-Unnamed_351

Genes (13): ACTB BCAR3 CDC42SE1 CLN5 DVL3 GIGYF2 H2BC12 MTSS2 NUDT2 RAB11FIP1 RAB1A WDCP WDR37
Column: mmc3.xlsx-Gene_Overlap_Across_Studies-Unnamed_352

Genes (13): BRWD1 C1orf52 FEN1 INO80B MNAT1 MPC2 MUS81 RIC8A RPLP1 SCD5 SGPP2 SLC39A14 USE1
Column: mmc3.xlsx-Gene_Overlap_Across_Studies-Unnamed_353

Genes (13): AAGAB ARAF ARHGAP5 ARL2 GOLM1 LCMT1 LNPEP NCOA1 SOWAHC STARD4 TAF7 TSC22D2 ZNRF2
Column: mmc3.xlsx-Gene_Overlap_Across_Studies-Unnamed_354

Genes (13): FLRT3 GGCX GPATCH2 HINT3 IRF2BP1 MAPK1 MARCKS MINDY4 PQBP1 RO60 RUBCN SRFBP1 VAMP7
Column: mmc3.xlsx-Gene_Overlap_Across_Studies-Unnamed_355

Genes (13): AFF4 AK4 ATF7IP FAM110A GPRIN1 HECTD1 MACROH2A1 NACC1 PAM PLCG1 RER1 SNX14 SRGAP2
Column: mmc3.xlsx-Gene_Overlap_Across_Studies-Unnamed_356

Genes (12): ARHGAP17 CAMSAP2 DEPDC5 EVA1A GATB GTPBP1 PPP1R13L PPP1R3D SDSL SLC25A46 SPATA33 TMPRSS2
Column: mmc3.xlsx-Gene_Overlap_Across_Studies-Unnamed_357

Genes (12): CHAF1B EXOSC8 GALC GCFC2 LLGL1 MRPL50 PALM2AKAP2 PRR11 RALGAPB TOB2 TRMT1 TSC1
Column: mmc3.xlsx-Gene_Overlap_Across_Studies-Unnamed_358

Genes (12): CAB39L EIF1 HTT IGF2BP3 MUC5AC PFKFB2 RELL1 RP9 UBXN7 VBP1 ZNF672 ZNF768
Column: mmc3.xlsx-Gene_Overlap_Across_Studies-Unnamed_359

Genes (12): BCL2L12 CDC42EP3 CKAP2 EPRS1 FDXACB1 GADD45GIP1 MED14 PKP4 POP7 RPS24 SHROOM2 XPOT
Column: mmc3.xlsx-Gene_Overlap_Across_Studies-Unnamed_360

Genes (12): B4GALT3 BCOR BECN1 CALR DOHH EGLN1 MICAL1 NXT1 PITPNM1 PRPF40A ZNF574 ZNF580
Column: mmc3.xlsx-Gene_Overlap_Across_Studies-Unnamed_361

Genes (12): COA3 DPYSL2 FARSA FBXO46 GCNT1 HAPSTR1 IGF2BP2 MSMO1 NUCB2 PPP2R5A SOAT1 VTI1B
Column: mmc3.xlsx-Gene_Overlap_Across_Studies-Unnamed_362

Genes (11): AHNAK ATP2A2 BAG4 CHAC2 MAD2L1 PPP1R12B RIF1 RNF31 RUNX1 SRSF6 UHRF2
Column: mmc3.xlsx-Gene_Overlap_Across_Studies-Unnamed_363

Genes (11): ACIN1 CCDC90B COBLL1 CYFIP1 DAXX IKZF5 MRTO4 MTPN PFKP RCAN1 TRA2B
Column: mmc3.xlsx-Gene_Overlap_Across_Studies-Unnamed_364

Genes (11): ACVR1B ARHGAP18 ATP11B EEF1G GPSM1 LDHA NSA2 PDLIM7 SUGP2 SYT2 TRA2A
Column: mmc3.xlsx-Gene_Overlap_Across_Studies-Unnamed_365

Genes (11): C2orf76 DIDO1 EXOSC9 IDE KRT15 LARP4B MTG2 NAV2 PARP10 PSEN1 RAD21
Column: mmc3.xlsx-Gene_Overlap_Across_Studies-Unnamed_366

Genes (11): ABHD10 ABRACL ARL6IP6 ATP13A3 BOD1L1 COL2A1 MRPS25 POP4 SPINT2 TUBA4A VCPIP1
Column: mmc3.xlsx-Gene_Overlap_Across_Studies-Unnamed_367

Genes (11): ANKRD28 CCAR2 CCDC88A CDCA2 COXFA4 FCHSD1 MBD4 MED29 NCDN RBBP6 SOWAHB
Column: mmc3.xlsx-Gene_Overlap_Across_Studies-Unnamed_368

Genes (11): ATP5F1C BBC3 CBX3 CNOT4 DDI2 MTA2 PCDHGB2 PNKD PTPRK R3HDM1 USP3
Column: mmc3.xlsx-Gene_Overlap_Across_Studies-Unnamed_369

Genes (11): CBX2 EDF1 GEMIN8 GET3 MAP2K4 NCAPG PAPOLG PFN1 REEP4 SNX25 SPOUT1
Column: mmc3.xlsx-Gene_Overlap_Across_Studies-Unnamed_370

Genes (11): AMFR BNIPL HNRNPC ME3 PI4K2B PPIP5K1 RPS20 SF3B4 SUZ12 TRAPPC6A VTA1
Column: mmc3.xlsx-Gene_Overlap_Across_Studies-Unnamed_371

Genes (11): ARMC1 C9orf78 CLDN2 CMC1 EIF4E2 EPB41L2 EPB41L5 GALM ITPKB UTP6 ZMIZ2
Column: mmc3.xlsx-Gene_Overlap_Across_Studies-Unnamed_372

Genes (11): CLASP1 DLG5 FHIP2B METTL15 PIGN RHEB RPL3 SAP130 TIAL1 TWNK USP20
Column: mmc3.xlsx-Gene_Overlap_Across_Studies-Unnamed_373

Genes (11): CD99L2 CRTC3 DPYSL5 ECHS1 H2BC15 MORF4L1 NCOA5 PIGK RANGRF TM7SF3 ZNF512B
Column: mmc3.xlsx-Gene_Overlap_Across_Studies-Unnamed_374

Genes (11): ADSS2 CEP85 EXOSC2 FRYL GANAB GCA PACSIN2 PRTFDC1 SCD SH2D4A ZNF573
Column: mmc3.xlsx-Gene_Overlap_Across_Studies-Unnamed_375

Genes (11): ATG3 CCNH EPDR1 HAUS6 MTUS1 NT5C RAI1 TAB2 VKORC1L1 ZNF117 ZNF195
Column: mmc3.xlsx-Gene_Overlap_Across_Studies-Unnamed_376

Genes (11): ABCF2 AGL APC CRYBB1 DDRGK1 DHX33 MAPRE3 NKTR PRRC2A RBM4 ZNF622
Column: mmc3.xlsx-Gene_Overlap_Across_Studies-Unnamed_377

Genes (11): AMIGO2 CNNM3 DDX17 HEATR1 IWS1 MEF2D NECTIN2 NUP210 SLC25A46 SMAD2 THNSL1
Column: mmc3.xlsx-Gene_Overlap_Across_Studies-Unnamed_378

Genes (11): ANAPC2 ARGLU1 BCLAF1 C6orf89 KAT6A MRE11 NAA25 NUCLEOLIN OTULIN RING1 ZNRD2
Column: mmc3.xlsx-Gene_Overlap_Across_Studies-Unnamed_379

Genes (11): ACBD3 ATF1 ERCC5 GPRASP2 MAU2 PFKFB2 PSMB6 RAB12 RICTOR UBXN1 ZBED3
Column: mmc3.xlsx-Gene_Overlap_Across_Studies-Unnamed_380

Genes (11): BOD1 CA2 CARS1 ELF1 ENPP5 GPALPP1 ITPKC MT-ATP8 NUP155 SNRNP27 TUBGCP2
Column: mmc3.xlsx-Gene_Overlap_Across_Studies-Unnamed_381

Genes (11): ARPC1B BEND3 CSNK1D HAUS4 LRCH4 PSME2 PTK2 RANBP2 SEPHS2 VRK2 ZNF638
Column: mmc3.xlsx-Gene_Overlap_Across_Studies-Unnamed_382

Genes (11): HNRNPAB MAL2 MOB3A PAXBP1 REPS1 RPP30 SHROOM2 TIMM50 TMEM179B ZMYM2 ZNF16
Column: mmc3.xlsx-Gene_Overlap_Across_Studies-Unnamed_383

Genes (11): ADSS1 ATP7A HEXB HNRNPUL2 MVK NME3 SLAIN2 SLC25A16 STK39 XPO4 ZNF227
Column: mmc3.xlsx-Gene_Overlap_Across_Studies-Unnamed_384

Genes (11): ANK3 ANKMY2 CHD1 DKC1 LYST NME4 PDCL3 POM121C PPP2R2A SP1 STARD9
Column: mmc3.xlsx-Gene_Overlap_Across_Studies-Unnamed_385

Genes (11): CCSAP DTL EIF5B GAS2L1 INTS8 MSI2 NUBP1 PAPSS1 POM121 PRKD1 RPAP3
Column: mmc3.xlsx-Gene_Overlap_Across_Studies-Unnamed_386

Genes (11): AKAP13 BLVRA DONSON GMEB2 HABP4 NDUFB1 PARD6G PGGT1B RPS6KA4 SIPA1L1 SUMF2
Column: mmc3.xlsx-Gene_Overlap_Across_Studies-Unnamed_387

Genes (10): AKAP1 ARMCX4 CNOT1 MTMR2 POLR2G RAB23 RALGAPA1 SORBS2 TRIM44 TRIO
Column: mmc3.xlsx-Gene_Overlap_Across_Studies-Unnamed_388

Genes (11): ARK2N COBLL1 IKBKG LSP1 MAP4 MLLT10 RAB6B SH3RF1 UBE2J1 VIRMA WDR36
Column: mmc3.xlsx-Gene_Overlap_Across_Studies-Unnamed_389

Genes (11): DNAJC21 G6PD HM13 NRF1 RPS12 RPS6KC1 SAP30 SDR16C5 SLC12A7 SOX21 VPS18
Column: mmc3.xlsx-Gene_Overlap_Across_Studies-Unnamed_390

Genes (11): ACAP3 IRS2 ITSN1 NXF1 PPP2R5E PTPN14 QPCTL QPRT SP1 SPG21 USP28
Column: mmc3.xlsx-Gene_Overlap_Across_Studies-Unnamed_391

Genes (11): ACAA2 BRD3 CD276 DSN1 FKBP3 NDNF PSMD1 RBM7 STK24 STX18 TRNAU1AP
Column: mmc3.xlsx-Gene_Overlap_Across_Studies-Unnamed_392

Genes (11): EAPP ELMO1 GRB7 KANSL3 LMO7 MTHFD2 PITPNB PITRM1 RBM6 TSTD1 UBL4A
Column: mmc3.xlsx-Gene_Overlap_Across_Studies-Unnamed_393

Genes (11): FANCI GIT2 MARVELD2 MTAP MTHFS MYL9 NPIPB11 SETD7 STXBP3 TBC1D4 TJP1
Column: mmc3.xlsx-Gene_Overlap_Across_Studies-Unnamed_394

Genes (11): CISD3 EPB41 FOXK1 GPSM1 IGF2BP1 PAPOLA PIKFYVE RHOC RUFY2 TRAPPC9 WDR74
Column: mmc3.xlsx-Gene_Overlap_Across_Studies-Unnamed_395

Genes (11): EFR3A EIF2B5 FKBP9 PMPCB PRIM2 RB1 SEC16A SLC3A2 TIGD2 VRK3 XPR1
Column: mmc3.xlsx-Gene_Overlap_Across_Studies-Unnamed_396

Genes (11): BAIAP2L1 C19orf25 CAST CDK7 EI24 GOSR1 IRF2 LIMD1 NTPCR PLEKHM3 SEC23B
Column: mmc3.xlsx-Gene_Overlap_Across_Studies-Unnamed_397

Genes (11): CCNYL1 COG6 DSP MEPCE MFAP2 PRKCSH RABGGTB RACK1 TANC1 VPS18 VPS26B
Column: mmc3.xlsx-Gene_Overlap_Across_Studies-Unnamed_398

Genes (11): DOCK2 EMD FBLL1 GPN1 LENG8 MIA3 PRPSAP2 PTPRZ1 TRIM33 TSC22D4 VAPA
Column: mmc3.xlsx-Gene_Overlap_Across_Studies-Unnamed_399

Genes (11): CREB1 DNAJC14 FLNA FMNL2 HS2ST1 MAST3 NADK PDS5B PPP1R2 RCE1 UGDH
Column: mmc3.xlsx-Gene_Overlap_Across_Studies-Unnamed_400

Genes (11): AFAP1 CAPN7 CDC42BPB CDK11A DHX38 GIGYF1 GTF3C3 INTS13 NAA50 RAP1GAP TIMP3
Column: mmc3.xlsx-Gene_Overlap_Across_Studies-Unnamed_401

Genes (10): ARHGEF17 ATP6V1A CDC42 MAPK14 MTMR14 NEDD4L PHPT1 THUMPD2 TOMM5 ZNF22
Column: mmc3.xlsx-Gene_Overlap_Across_Studies-Unnamed_402

Genes (11): EGFR EIF4H FOSL2 FOXK2 HIGD1A IRAK1 ITGB6 PLEKHF2 VARS1 WDR44 ZNF585A
Column: mmc3.xlsx-Gene_Overlap_Across_Studies-Unnamed_403

Genes (10): EHBP1L1 HCFC1 KDM1B LYPLAL1 NDUFC1 PELP1 PGRMC1 PSMB5 TSNAX ZNF570
Column: mmc3.xlsx-Gene_Overlap_Across_Studies-Unnamed_404

Genes (10): BCR BLMH GPATCH8 HP1BP3 MED28 PGC PKMYT1 RCCD1 SETD2 TSFM
Column: mmc3.xlsx-Gene_Overlap_Across_Studies-Unnamed_405

Genes (10): CCDC12 CDKN1A MORF4L1 RHOF RPL8 TDRD7 TMA16 TMEM205 TMPO TNFRSF1A
Column: mmc3.xlsx-Gene_Overlap_Across_Studies-Unnamed_406

Genes (10): ABI2 ECHDC3 EXOSC10 GSK3A LBR MACC1 NAA10 PCNP SSX2IP ZNF384
Column: mmc3.xlsx-Gene_Overlap_Across_Studies-Unnamed_407

Genes (10): ARFGAP1 CAB39 CAPZA2 CIC DTX1 PPP3CB PYM1 RIOK2 TPI1 UNC13B
Column: mmc3.xlsx-Gene_Overlap_Across_Studies-Unnamed_408

Genes (10): ATP6V1B2 CPEB4 GET1 GSTM1 HNRNPA0 KANK2 PDLIM2 PPP4R3A PRRT3 UTP20
Column: mmc3.xlsx-Gene_Overlap_Across_Studies-Unnamed_409

Genes (10): ATL3 FAM76B LENG9 NUP42 PLCXD1 PPFIBP2 RBM27 REEP4 RUSC2 UBL3
Column: mmc3.xlsx-Gene_Overlap_Across_Studies-Unnamed_410

Genes (10): ACTL6A ARHGEF39 DDX19B FIBP KIAA1143 MCRIP1 PDGFRB POLR1G RTN3 SEPTIN7
Column: mmc3.xlsx-Gene_Overlap_Across_Studies-Unnamed_411

Genes (10): BPNT1 CEP250 DDX3X EPHA3 NFRKB NUDT3 PSD3 RNF13 SSR4 USP10
Column: mmc3.xlsx-Gene_Overlap_Across_Studies-Unnamed_412

Genes (10): ADSL FXN IDH3G MTARC2 P3H3 SF3B6 STIM2 SYMPK TBC1D22B WWOX
Column: mmc3.xlsx-Gene_Overlap_Across_Studies-Unnamed_413

Genes (10): AP2S1 BIN1 DPP9 EIF2S2 ERLIN2 HOMEZ HSPE1 LMAN2 NAA40 ZC3H18
Column: mmc3.xlsx-Gene_Overlap_Across_Studies-Unnamed_414

Genes (10): APOE BMPR2 CDK12 DDX6 OTUB1 PIBF1 RAD23B RBFOX2 SMPD4 TM7SF3
Column: mmc3.xlsx-Gene_Overlap_Across_Studies-Unnamed_415

Genes (10): BCAP31 LASP1 MZT2A NEDD1 PSMF1 RHOT2 SENP5 SS18L1 UFL1 VPS13C
Column: mmc3.xlsx-Gene_Overlap_Across_Studies-Unnamed_416

Genes (9): BPNT2 EIF3L KMT2A MRPS18C NSFL1C RPL34 SCARB2 WDR70 YBX1
Column: mmc3.xlsx-Gene_Overlap_Across_Studies-Unnamed_417

Genes (10): BCL9L NIPBL NOL6 PSMD3 RBMX RCOR1 SENP1 SPECC1L STIP1 ZNF451
Column: mmc3.xlsx-Gene_Overlap_Across_Studies-Unnamed_418

Genes (9): ACOT9 HTATSF1 PAPSS2 PEA15 RAI14 RPS6KA2 RTN4IP1 VEZF1 WDR43
Column: mmc3.xlsx-Gene_Overlap_Across_Studies-Unnamed_419

Genes (10): ADI1 BSG FPGS IPO4 KIF1B NR3C1 NUF2 SMPD3 TRAFD1 ZNF622
Column: mmc3.xlsx-Gene_Overlap_Across_Studies-Unnamed_420

Genes (10): ATP9A GIT1 KMT5A MAP3K7 NNMT PRR12 SPINT1 TCEA1 TTC13 WASHC2A
Column: mmc3.xlsx-Gene_Overlap_Across_Studies-Unnamed_421

Genes (10): ACTR5 CEP131 CNNM3 FBXO10 FKBP1A FREM2 GPRC5A NUP50 RPS7 SCAF1
Column: mmc3.xlsx-Gene_Overlap_Across_Studies-Unnamed_422

Genes (10): ALG11 CDCA5 DDX54 DNAJC13 DNM2 LEMD3 RAB38 SAP30L SRSF12 TMEM231
Column: mmc3.xlsx-Gene_Overlap_Across_Studies-Unnamed_423

Genes (10): ARHGEF16 CBX8 DAPK3 HAUS1 JMY MYL6 NSDHL PC PHIP RAB38
Column: mmc3.xlsx-Gene_Overlap_Across_Studies-Unnamed_424

Genes (10): ARGLU1 EML2 ILF3 MET PHF10 POMK PTPA PXN SF3A1 VAC14
Column: mmc3.xlsx-Gene_Overlap_Across_Studies-Unnamed_425

Genes (10): CETN2 ERCC5 FAM50A MRPS18A NCK1 PPIB PRRC2C SELENOI SRSF9 TANGO2
Column: mmc3.xlsx-Gene_Overlap_Across_Studies-Unnamed_426

Genes (10): ACAD9 ALYREF C12orf43 FKBP2 JMJD6 PCDHA4 POU2F1 RAB24 SPIRE1 SSR4
Column: mmc3.xlsx-Gene_Overlap_Across_Studies-Unnamed_427

Genes (10): DEK FAM89A HDGF MYL12A PARP1 PPP1R14B TNFAIP8 TNPO2 TRPS1 ZNF3
Column: mmc3.xlsx-Gene_Overlap_Across_Studies-Unnamed_428

Genes (10): ATP2C1 CLIP1 CMIP DDX24 GRHL3 HNRNPLL SMARCD2 TRIOBP ZNF316 ZNF696
Column: mmc3.xlsx-Gene_Overlap_Across_Studies-Unnamed_429

Genes (10): ANK3 JAK1 MCF2L PMS2 RLIM RSRC2 RWDD1 SLC38A2 TRAPPC6B TRIP12
Column: mmc3.xlsx-Gene_Overlap_Across_Studies-Unnamed_430

Genes (10): ARHGEF2 ATP6AP2 CCT6A LGR4 NECAP1 NUDT5 PDIA4 RAB35 TBC1D2 ZC3H13
Column: mmc3.xlsx-Gene_Overlap_Across_Studies-Unnamed_431

Genes (10): ELF1 FCGRT ISYNA1 MYO18A NIBAN2 RHOG RNH1 TBL2 UBAP2L ZBED4
Column: mmc3.xlsx-Gene_Overlap_Across_Studies-Unnamed_432

Genes (10): CHD3 CUL1 CXCL16 DCLK1 HMG20B HNRNPD KIAA0319L SEPTIN10 TFPT VPS37A
Column: mmc3.xlsx-Gene_Overlap_Across_Studies-Unnamed_433

Genes (10): ANKLE2 COPG2 FAM120A FBXL4 MBD1 MLPH SKIC3 TEP1 TP53 ZFP36
Column: mmc3.xlsx-Gene_Overlap_Across_Studies-Unnamed_434

Genes (10): EIF2B4 EMC7 EXOSC3 HSPA13 LRMDA OTUD7B PABIR2 PRKAR2B STAT5B ZNF687
Column: mmc3.xlsx-Gene_Overlap_Across_Studies-Unnamed_435

Genes (10): ABCF3 DNASE2 EMC4 EPN1 HLTF OSBPL8 RPL22 UQCC1 XPO4 ZHX2
Column: mmc3.xlsx-Gene_Overlap_Across_Studies-Unnamed_436

Genes (10): ATRN CIB1 DDX46 GUF1 KIF11 KIFAP3 KRI1 POM121C SMIM20 TRIM28
Column: mmc3.xlsx-Gene_Overlap_Across_Studies-Unnamed_437

Genes (10): CCAR1 ESS2 FLOT2 GDAP1 HPCAL1 LAMB2 LMF2 OSGEP POM121 RBM15
Column: mmc3.xlsx-Gene_Overlap_Across_Studies-Unnamed_438

Genes (10): AUTS2 CIRSR CNP DNTTIP2 FBN2 NOP10 PCCB PPP4R3B SGTA SRXN1
Column: mmc3.xlsx-Gene_Overlap_Across_Studies-Unnamed_439

Genes (10): AK4 CYP1B1 ERAL1 FNBP1L GOLPH3 JPT2 NUDT14 RABGEF1 RALBP1 UBE2V2
Column: mmc3.xlsx-Gene_Overlap_Across_Studies-Unnamed_440

Genes (10): ASCC2 CPSF3 CUL4B DNAJC16 GCC1 HADHB MITF ROCK1 SRSF11 TM2D1
Column: mmc3.xlsx-Gene_Overlap_Across_Studies-Unnamed_441

Genes (10): API5 FGFR1OP2 FLAD1 KIF18B KIF5B NDUFB4 NT5E PRPF3 SERBP1 SMS
Column: mmc3.xlsx-Gene_Overlap_Across_Studies-Unnamed_442

Genes (10): ACTN2 DOCK7 FAF1 GPC3 LARP1B PCYT1A SBNO1 SFPQ SNW1 YWHAQ
Column: mmc3.xlsx-Gene_Overlap_Across_Studies-Unnamed_443

Genes (10): CHORDC1 GATAD2B LZIC MAGI1 MAPRE2 NUFIP1 RUSF1 SUPT6H TUBB8 USP24
Column: mmc3.xlsx-Gene_Overlap_Across_Studies-Unnamed_444

Genes (10): ASH2L BAD GAB1 MAST2 MASTL MNT MRPL34 POMGNT1 RPS14 VIPAS39
Column: mmc3.xlsx-Gene_Overlap_Across_Studies-Unnamed_445

Genes (10): C11orf98 CTPS1 GRK2 LRIF1 NDUFV1 SMG9 SNX3 TJAP1 UBA1 UQCRC2
Column: mmc3.xlsx-Gene_Overlap_Across_Studies-Unnamed_446

Genes (10): AFAP1L1 EHBP1 EPS8L2 GTF2E1 HPGD LETM1 MACF1 MAPK8IP3 YAP1 ZNF432
Column: mmc3.xlsx-Gene_Overlap_Across_Studies-Unnamed_447

Genes (10): ABLIM3 AOX1 CAVIN1 IDH2 NOL4L PIP4P2 RRM2 STXBP5 THRAP3 VASP
Column: mmc3.xlsx-Gene_Overlap_Across_Studies-Unnamed_448

Genes (10): ALS2 GGT5 MAP7D1 PRICKLE2 PRXL2A RAE1 RPL39 SH3RF1 TRMT112 ZNF770
Column: mmc3.xlsx-Gene_Overlap_Across_Studies-Unnamed_449

Genes (10): DCUN1D1 DGCR8 HPDL NHSL3 NTN1 PIAS1 PRDX5 RNF14 SAP30 TST
Column: mmc3.xlsx-Gene_Overlap_Across_Studies-Unnamed_450

Genes (10): BSPRY CCDC61 DHRS7 HDAC1 IFT43 LDHB LYRM7 OCLN POFUT1 SERPINB1
Column: mmc3.xlsx-Gene_Overlap_Across_Studies-Unnamed_451

Genes (10): ANGPTL4 ARFGEF3 ATG4B LSS PHACTR4 PRKD2 RANBP1 SNX33 TBCEL TIMM44
Column: mmc3.xlsx-Gene_Overlap_Across_Studies-Unnamed_452

Genes (10): APLF CANX H2AC20 H2AZ2 HBB LPAR1 PDE4D SAE1 SLC9A1 ZYX
Column: mmc3.xlsx-Gene_Overlap_Across_Studies-Unnamed_453

Genes (10): CASP8 CLASRP COG5 DDX10 MLF1 PIK3R1 STMN1 TSLIG3B UTP6 ZNF770
Column: mmc3.xlsx-Gene_Overlap_Across_Studies-Unnamed_454

Genes (10): C6orf47 CDC37 DAP3 ECPAS FAM161A KRT19 MTFR1L PDS5A TSPAN6 USP28
Column: mmc3.xlsx-Gene_Overlap_Across_Studies-Unnamed_455

Genes (10): ATAD3A C18orf32 CCNT1 CENPE MMUT MSL1 NEK9 RBM12 SRRM1 TUBB2A
Column: mmc3.xlsx-Gene_Overlap_Across_Studies-Unnamed_456

Genes (9): ABAT ALOX12 CD109 GOLPH3 KDM1A NFKBIB RBM7 RYBP SPTLC1
Column: mmc3.xlsx-Gene_Overlap_Across_Studies-Unnamed_457

Genes (10): ALDOC BCAP29 CBARP CDC5L CWC25 RNF41 SZRD1 TASOR TNPO1 UQCR10
Column: mmc3.xlsx-Gene_Overlap_Across_Studies-Unnamed_458

Genes (10): CISD3 EPHA2 GTF3C1 POLR2D SF1 SLC12A9 SMARCAL1 SNX1 STUB1 TIMM10
Column: mmc3.xlsx-Gene_Overlap_Across_Studies-Unnamed_459

Genes (10): ARHGAP23 COG7 DYNC2I1 FRMPD1 GNL3L NRBP1 PRP4K SPEN TDRD3 TIMM13
Column: mmc3.xlsx-Gene_Overlap_Across_Studies-Unnamed_460

Genes (10): ARMC9 CHD8 CIAO2A KIAA1217 ME3 PDCD6 PEX14 PIH1D1 RPL21 SRP14
Column: mmc3.xlsx-Gene_Overlap_Across_Studies-Unnamed_461

Genes (10): AKT1S1 AP1S2 ENO1 FMR1 KMT2C MT-ATP6 PHYHD1 PTDSS1 SFTPD UFD1
Column: mmc3.xlsx-Gene_Overlap_Across_Studies-Unnamed_462

Genes (10): BTN3A1 CDK14 CDK5 FCGRT PDHA1 PDIA6 PRKAB1 PYM1 RERE STXBP2
Column: mmc3.xlsx-Gene_Overlap_Across_Studies-Unnamed_463

Genes (10): ARHGEF11 BAG5 CDK11B ELP6 FGFR2 PLXDC2 PXDN RABL6 TFAM TRAF2
Column: mmc3.xlsx-Gene_Overlap_Across_Studies-Unnamed_464

Genes (10): CPSF4 ECI2 IMPA1 KDM2B KRIT1 MAP4K5 MRPS16 SERPINB6 SREBF1 ZMAT2
Column: mmc3.xlsx-Gene_Overlap_Across_Studies-Unnamed_465

Genes (10): DHX9 DIS3L2 GOLGB1 KDM5C PRCC SART1 SPNS1 STOM TCHP ZBTB21
Column: mmc3.xlsx-Gene_Overlap_Across_Studies-Unnamed_466

Genes (10): ARL2BP CEBPZOS CHAMP1 CSNK1D CTNNBIP1 FGD4 KIF3B LGALS1 SNAP29 SRPK1
Column: mmc3.xlsx-Gene_Overlap_Across_Studies-Unnamed_467

Genes (10): DBI DLAT ESRRA GSTK1 INPP5A KRT18 MTA3 SFSWAP SIAE USE1
Column: mmc3.xlsx-Gene_Overlap_Across_Studies-Unnamed_468

Genes (10): DTD1 DYNLL1 EIF3H HARS2 JRK KIF21A LDLR PABIR1 PRPF19 PUS1
Column: mmc3.xlsx-Gene_Overlap_Across_Studies-Unnamed_469

Genes (10): ATP5F1A CTPS2 DERL1 ILF2 MIDEAS NUDT3 PLEKHA1 RAVER1 RBM12B TRIM2
Column: mmc3.xlsx-Gene_Overlap_Across_Studies-Unnamed_470

Genes (10): ABCC1 NUMB PDHB PKM POGZ RNF111 ROCK2 SLC25A40 TMEM87A TNRC18
Column: mmc3.xlsx-Gene_Overlap_Across_Studies-Unnamed_471

Genes (10): CA12 CDC27 CKS2 CSAD FAM76A GEM GLMP MAGI3 RPS10 SNRNP200
Column: mmc3.xlsx-Gene_Overlap_Across_Studies-Unnamed_472

Genes (10): BTAF1 C1D DAP DGLUCY FARS2 GOLGA3 PLEKHH2 RBM15B SLC16A1 UTS2
Column: mmc3.xlsx-Gene_Overlap_Across_Studies-Unnamed_473

Genes (10): ACBD6 AGO2 CCDC6 DCTN1 H1-10 MRM2 PRR35 RAB17 SMG1 WDR77
Column: mmc3.xlsx-Gene_Overlap_Across_Studies-Unnamed_474

Genes (10): AMPD2 CSNK1G1 GNL3 NUP88 PCBP1 PDSS2 POLDIP2 RUNX1T1 SMC3 ZNF460
Column: mmc3.xlsx-Gene_Overlap_Across_Studies-Unnamed_475

Genes (10): CEP120 GNAI1 ITPRID2 MRPL4 MRPL51 MYEF2 PRSS8 RPL13A RPS17 SORT1
Column: mmc3.xlsx-Gene_Overlap_Across_Studies-Unnamed_476

Genes (9): ANKHD1 ESS2 PAK3 PDHA1 PRPF38B RPL18 TASOR TKFC YARS2
Column: mmc3.xlsx-Gene_Overlap_Across_Studies-Unnamed_477

Genes (9): DNMT1 FUBP1 MED11 MIER1 MPG MTHFD1 PPP1R3F SOWAHB TTF1
Column: mmc3.xlsx-Gene_Overlap_Across_Studies-Unnamed_478

Genes (9): CTSC DAXX EIF3M MIX23 NIBAN1 POGLUT2 SENP1 SMAP2 TRIM37
Column: mmc3.xlsx-Gene_Overlap_Across_Studies-Unnamed_479

Genes (9): C6orf120 CAP1 CTSL EIF4E2 GOT1 HEXIM2 RNF2 TERF2IP ZNF658
Column: mmc3.xlsx-Gene_Overlap_Across_Studies-Unnamed_480

Genes (9): DHX57 EIF3G ERMP1 ESS2 KARS1 KIF1C SLC12A8 SOD3 YRDC
Column: mmc3.xlsx-Gene_Overlap_Across_Studies-Unnamed_481

Genes (9): ACSL5 ASCC1 CHD2 KPNA1 METTL2B SIK2 SNIP1 TRMT1L USP34
Column: mmc3.xlsx-Gene_Overlap_Across_Studies-Unnamed_482

Genes (9): CHMP4C DNM1L EIF4EBP2 HARS1 MISP RIPK2 THYN1 USP27X ZMYM4
Column: mmc3.xlsx-Gene_Overlap_Across_Studies-Unnamed_483

Genes (9): CHRAC1 DGAT1 EHD1 GNE INSR KPNA6 SYNJ2 TMEM131L UCHL5
Column: mmc3.xlsx-Gene_Overlap_Across_Studies-Unnamed_484

Genes (9): DENND4A DMAC1 MAP4K4 PUM1 SERPINF2 SLC9D1 TIMM9 TMA7 TXNDC5
Column: mmc3.xlsx-Gene_Overlap_Across_Studies-Unnamed_485

Genes (9): ALPL ARL15 CARD8 CDC42EP4 EEF1E1 HSPA6 LUC7L TSLIG1 TWF1
Column: mmc3.xlsx-Gene_Overlap_Across_Studies-Unnamed_486

Genes (9): ACTN1 CHCHD2 DUS3L EIF4G3 GPX1 IBA57 NAA35 SLC12A2 ZBTB37
Column: mmc3.xlsx-Gene_Overlap_Across_Studies-Unnamed_487

Genes (9): DCK DTX2 H2AC14 HTATSF1 MGAT3 RCC2 RSBN1L TMEM245 ZFP36L1
Column: mmc3.xlsx-Gene_Overlap_Across_Studies-Unnamed_488

Genes (9): BROX CES2 EFHD2 FMR1 FTSJ3 FYN SMTNL2 UBE2G2 UTP14A
Column: mmc3.xlsx-Gene_Overlap_Across_Studies-Unnamed_489

Genes (9): ADCY7 ADGRG2 APRT CDK5RAP2 HACD3 RPL7L1 SIRT5 SSR1 VPS13D
Column: mmc3.xlsx-Gene_Overlap_Across_Studies-Unnamed_490

Genes (9): AIDA HNRNPK NGRN OPTN SMAD4 SNX19 TMEM209 U2AF2 UBE4B
Column: mmc3.xlsx-Gene_Overlap_Across_Studies-Unnamed_491

Genes (9): CRKL DUSP7 MBOAT7 NDC1 NFU1 NOL7 PRKRIP1 SSU72 UTP18
Column: mmc3.xlsx-Gene_Overlap_Across_Studies-Unnamed_492

Genes (9): ARL13B EML3 PBLD SMARCD1 SREK1 SUV39H1 TAF7 TSLIG2 UGGT1
Column: mmc3.xlsx-Gene_Overlap_Across_Studies-Unnamed_493

Genes (9): CPSF7 CRABP2 NDUFA9 RPS28 RPUSD2 RRM2B SRBD1 WDR33 ZKSCAN8
Column: mmc3.xlsx-Gene_Overlap_Across_Studies-Unnamed_494

Genes (9): CFL1 CHFR COX14 DST HEXIM1 HNRNPH2 PREB RANBP9 WDR45B
Column: mmc3.xlsx-Gene_Overlap_Across_Studies-Unnamed_495

Genes (9): ABCC5 ARL2 BAG6 ERI3 GNAI3 GOLGA3 PPP1R3D THSD7A TTC3
Column: mmc3.xlsx-Gene_Overlap_Across_Studies-Unnamed_496

Genes (9): CDC42EP3 DOP1A HIKESHI LRBA NEK6 PDIA5 PLXNB2 PTP4A1 ZNF48
Column: mmc3.xlsx-Gene_Overlap_Across_Studies-Unnamed_497

Genes (9): CLU GYS1 HNRNPH3 IRF2BPL NFATC4 PTPN3 QDPR SLMAP SYNE1
Column: mmc3.xlsx-Gene_Overlap_Across_Studies-Unnamed_498

Genes (8): AP2M1 APPL2 CCDC8 CDC50B LIFR MRPS35 PSMA6 SLC1A4
Column: mmc3.xlsx-Gene_Overlap_Across_Studies-Unnamed_499

Genes (7): FAM169A HARS1 MYLK PJA1 RPL39 S100A16 SKP1
Column: mmc3.xlsx-Gene_Overlap_Across_Studies-Unnamed_500

Genes (7): AGTRAP CNTROB GAPVD1 LRBA MIEN1 MTMR14 THUMPD1
Column: mmc3.xlsx-Gene_Overlap_Across_Studies-Unnamed_501

Genes (7): MED4 MGST2 NEK7 NUDT8 SELENOH SULT1C2 UBQLN1
Column: mmc3.xlsx-Gene_Overlap_Across_Studies-Unnamed_502

Genes (7): ABHD10 BSDC1 GALNT3 MAPKAP1 MPST TXNL4B ZNF148
Column: mmc3.xlsx-Gene_Overlap_Across_Studies-Unnamed_503

Genes (7): ELP3 MEAK7 MED28 PARP6 TST USP11 VANGL2
Column: mmc3.xlsx-Gene_Overlap_Across_Studies-Unnamed_504

Genes (7): AS3MT DMAC1 MVB12B NUP153 PARP14 RIGI SRC
Column: mmc3.xlsx-Gene_Overlap_Across_Studies-Unnamed_505

Genes (7): EPHA7 MAP2K1 NUP58 PIN1 TASOR2 TSPYL1 XTBD1
Column: mmc3.xlsx-Gene_Overlap_Across_Studies-Unnamed_506

Genes (7): BDH1 CCAR1 DBI GPATCH1 LARP6 RRP12 TLNRD1
Column: mmc3.xlsx-Gene_Overlap_Across_Studies-Unnamed_507

Genes (7): DNAJC2 MAP2K3 PCSK6 PPIP5K2 SEPTIN8 SUMO3 ZNF888
Column: mmc3.xlsx-Gene_Overlap_Across_Studies-Unnamed_508

Genes (7): DNAJA1 ELFN1 EPHA4 FAU MTREX RABL3 RAD50
Column: mmc3.xlsx-Gene_Overlap_Across_Studies-Unnamed_509

Genes (7): ALPK3 CAMKK2 CLEC16A H4C1 MRPL49 PDLIM4 STX3
Column: mmc3.xlsx-Gene_Overlap_Across_Studies-Unnamed_510

Genes (7): DDX50 EXOSC6 GEMIN2 LTAP1 NCOA2 ORC2 VPS37A
Column: mmc3.xlsx-Gene_Overlap_Across_Studies-Unnamed_511

Genes (7): ARPC5L CUL3 FAM135A MTIF3 PRODH TAB1 TYW1
Column: mmc3.xlsx-Gene_Overlap_Across_Studies-Unnamed_512

Genes (7): ABCA7 AIFM2 CAPN1 EHD2 SGPP1 TMEM127 TSR2
Column: mmc3.xlsx-Gene_Overlap_Across_Studies-Unnamed_513

Genes (7): EIF2D HBS1L MAP3K20 MRPL44 PIAS2 SACK1D SAR1A
Column: mmc3.xlsx-Gene_Overlap_Across_Studies-Unnamed_514

Genes (7): COL18A1 HPRT1 LAMP2 NEO1 PYURF SEPTIN11 UBFD1
Column: mmc3.xlsx-Gene_Overlap_Across_Studies-Unnamed_515

Genes (7): C1orf116 CDC27 COG2 PHYHIP PLCH1 POLA2 ZHX3
Column: mmc3.xlsx-Gene_Overlap_Across_Studies-Unnamed_516

Genes (7): ARF1 GNG10 JPT1 LAD1 MT-ND2 PHF6 RABL6
Column: mmc3.xlsx-Gene_Overlap_Across_Studies-Unnamed_517

Genes (7): BACE1 ITGB6 KRAS LZTS1 RAD54L2 S100A4 TOX4
Column: mmc3.xlsx-Gene_Overlap_Across_Studies-Unnamed_518

Genes (7): GABARAPL1 METTL2B PPP1R7 PSMC2 UMPS WDR37 YAE1
Column: mmc3.xlsx-Gene_Overlap_Across_Studies-Unnamed_519

Genes (7): ACOT13 CRK ITPR2 MINDY2 MYH14 SFXN3 SRM
Column: mmc3.xlsx-Gene_Overlap_Across_Studies-Unnamed_520

Genes (7): ABR ACP3 ACSL3 ANXA6 C11orf96 H2AX MAP4K3
Column: mmc3.xlsx-Gene_Overlap_Across_Studies-Unnamed_521

Genes (7): ATP6V0C BMP3 CASP7 LRRFIP2 OS9 SIRT3 VPS26A
Column: mmc3.xlsx-Gene_Overlap_Across_Studies-Unnamed_522

Genes (7): BANF1 C16orf89 FAM234A FARSB LXN MNAT1 PLP2
Column: mmc3.xlsx-Gene_Overlap_Across_Studies-Unnamed_523

Paper: PMC7674017 (part 4 of 6)
